Paper: PMC8420975
Gene lists read by software from the paper's tables and supplementary files (Rummagene). Names were converted to human gene symbols, whatever the organism studied; row order is not kept.

Column: 2191709.f2.docx-0-Supplementary_Table_2_The_DEGs_between_HGG_and_LGG_samples_1
Caption: Supplementary Table 2: the DEGs between HGG and LGG samples  Click here for additional data file
Genes (366): MGP, HOXA5, NPNT, FERMT1, NRP1, TMEM100, CHI3L1, SLC2A10, GAS2L3, HLF, TYMS, COL3A1, RASL10A, KCNN2, CEP55, KIF4A, ELFN2, IGFBP3, LDHA, NCAPG, SERPINA3, OCIAD2, SNAP91, LAMC1, PDLIM4, MYT1L, CNR1, NAP1L2, IGFBP2, ALDOC, NUF2, CD44, SPRY4, MBP, TNR, PYGL, TAFA1, ATP6V1G2, KLHL32, GSAP, MEOX2, TTK, PAK5, TMT1B, PLCB1, IGF2BP3, CSMD3, EYA4, GBP2, PHLDA2, TMEM158, GJC1, FUT9, C1R, LATS2, CENPU, COL6A3, SLC14A1, LHFPL3, PCDH7, DNM3, CKS2, GALNT13, KCNQ2, TAFA2, TGFB2, NEGR1, CA3, BCAT1, ENPEP, GPX8, AKR1C3, GRIA2, SHD, CA10, CALCRL, ADM, PBK, JPH3, CA12, ACSL6, SERPINH1, CAV2, RBP1, SP100, TNFRSF19, CDC20, CSMD1, SUSD5, LOXL1, CDK1, MKX, MOXD1, QNG1, CDH18, GPR27, ANXA2, NRSN1, CDKN2C, FSTL5, LOXL2, COL1A2, NOG, SHANK2, BMP2, COL4A2, KCND2, GABBR1, GNAL, SYNPO2, MOBP, C1RL, DUSP6, SERPINE1, TFPI, SPOCK3, SERPINA1, TNFAIP6, BUB1, FGF12, ANGPT2, GABRB1, NCAM1, ECT2, VSNL1, NDC80, PLA2G5, SMIM3, IQGAP1, SHOX2, CD58, CPLX1, MSN, GNG12, PSRC1, LIX1, MCUB, PHACTR3, PPM1L, NTN4, EMP1, CCN1, VEGFA, CRTAC1, NDE1, KCNB1, HS3ST3B1, ABCC8, TMEFF2, NMNAT2, F5, HOXA3, POSTN, PHYHIPL, NRXN1, SH3GL2, KCNE4, HSPA6, FABP5, LAMB1, HOXC6, SNAP25, VMP1, LGALS3, FN1, ABCG1, SEC61G, RIMS2, NDRG2, COL5A2, CCNB2, DLGAP5, PAK3, CADM2, VAV3, PPIC, OSMR, NTSR2, CELF5, PCLAF, CD163, AMER2, PPP2R2C, RDH10, SPOCD1, CAV1, HOXD10, PTX3, SPP1, FCGBP, SELL, MELK, ASPM, UGT8, SLC1A1, GABRB2, RHOJ, RTN1, S100A11, FLNA, MAP4, EMP3, JAG1, TAGLN2, TENT5A, TCEAL2, B3GNT5, DAAM2, USH1C, TUB, WEE1, SSTR1, INA, ABCC3, IGFBP5, COL6A2, CFI, ARPP21, SGSM1, COL1A1, TOX, TCIM, BGN, HPCAL4, MEGF11, TOP2A, PDLIM1, KLRC3, RUNX1T1, CNTN1, NKAIN4, E2F7, CHGB, SLC1A6, DPP10, DLL3, OPCML, CENPK, PLAT, SOCS3, S100A8, FAM20C, IL13RA2, PPP4R4, CCN4, GABBR2, GABRB3, CENPF, FGF13, LUM, DOK6, DIRAS3, CDCA7L, FREM2, HAPLN1, CLEC5A, ZDHHC22, GJB6, NAMPT, GBP1, FRRS1L, SMOC1, ATOH8, SPON1, PKIB, ETNPPL, IBSP, SCN2A, BUB1B, LMF1, TUBB6, RUNDC3A, SLITRK5, CTSC, ACTN1, TIMP1, NIBAN1, NSG2, ACTL6B, CNTN3, FOXM1, DSCAML1, ARHGAP36, NTRK2, FSTL1, EYA1, BIRC5, SPRY1, SOCS2, KIF14, CD93, RAPGEF4, ADAM12, FAM133A, CALD1, SOX8, ATF3, GABRG1, TPX2, CALN1, GRIA4, SERPING1, CTHRC1, KSR2, SPHKAP, LOX, PRKCB, VSTM2A, LY96, GABRG2, COL8A1, GPR17, RRM2, HOXB3, NALCN, IQGAP2, LTF, TGIF1, PLSCR1, SPX, ANXA1, GRK3, TAGLN, STXBP6, SATB1, ATP8A1, PDPN, CHI3L2, SFRP2, UNC5A, VEPH1, SMC4, GADD45A, SCG3, MAPK10, SRPX2, KIF20A, MGAT4C, TAFA5, SLC25A48, NALF1, RAB3C, PLPPR1, VIM, DLGAP1, ARL4C, DEPP1, BCAN, CLIC1, SCN3B, MAFF, THBS1, CCNB1, MRO, REPS2, TNC, DTL, NUSAP1, PRC1, COL4A1, TGFBI, LGALS1, DPYD, CUX2, KLHDC8A, MN1

Column: 2191709.f1.docx-0-Supplementary_Table_1_The_genes_in_turquoise_module
Caption: Supplementary Table 1: the genes in the turquoise module  Click here for additional data file
Genes (1007): GLUD1, PDK1, NEK6, NID2, ELFN2, RASSF3, ARHGAP29, VAMP5, NSUN6, C1QB, TSPO, PHF11, DHRS9, CXCL8, LY96, FNBP1L, PRPS2, SOX8, PROS1, THBS1, HIPK3, SPHKAP, SATB1, RREB1, PTPN13, ADA2, ENAH, PLCE1, VEGFA, NOG, NPNT, PKIB, SPRY2, SLC1A1, HIP1R, SERPINE1, FAM133A, ZBTB18, RER1, GCH1, TMOD3, AGAP4, ARPC1B, UCP2, PPIB, TGFBI, MRC2, DOCK8, CP, A2M, NMI, MNDA, GLIPR1, IFITM2, MYOF, SETD9, RNASE4, CLU, ZNF804A, GFRA1, PTPN12, TENT5A, ITGB1, HEBP2, S100A10, FLNC, SAMSN1, TGFBR2, RUFY3, RUBCNL, IFI6, CYBA, CTHRC1, ADM, MS4A7, VWF, ENTPD1, LSAMP, TRIM6, LMO2, EMP3, FERMT2, ADGRL3, EIF4E2, NFKBIZ, NOTCH3, CACNG2, CMTM6, PPP1R9A, DDIT4L, ASTN1, H2BC12L, COL4A2, EYA1, MKX, COL3A1, CD47, PDGFA, SLITRK2, EVI2B, MAN1C1, SAMD9L, VMP1, HLA-DMA, CXXC4, TSPAN4, GDPD1, ALOX5, PLOD2, PITPNC1, GRIK2, TMT1B, BACE2, TREM2, CCN4, ENG, CD86, SPRED1, MMP14, CLIC1, RNF135, IFI16, RBM47, FABP5, G0S2, ADAM10, MDGA2, SLC43A3, BTG3, SLIT1, IGFBP2, XRN2, RABEP2, MS4A6A, SERPINB6, CALHM6, CAMK2D, RUNX2, CD99, LASP1NB, IRF7, DRAM2, TOX, CD109, PDLIM3, TRIM56, COL15A1, CPNE5, PLIN2, RAB8B, SEC61A1, DTX3L, ARHGAP5, LBH, MYL9, LRRTM2, FPR1, CPD, SP140L, SLC4A7, FERMT1, ITGA2, IFRD1, MXRA5, ANXA1, PLXDC1, HLA-A, IFI35, SLC39A14, DLL1, RNASE6, RBP1, GDF15, CNRIP1, INSYN1, MYORG, GAREM2, CTNNA1, LDHA, TMEM176B, PRSS23, TM9SF3, MEOX2, LRRC4C, NRP1, RND3, ITGB8, LARP4, SHC1, INAFM1, ZNF217, TMEM248, PTX3, HIPK2, IL6ST, CPQ, PCYT1B, CARD16, SLC2A10, RASL10A, RCAN1, SCIN, RNFT1, MS4A4A, H2BC5, DNAJC10, HACD4, MICALL2, PARP9, IGFBP5, LPAR5, CTNNA3, ATF3, FABP7, SORD, ADAM28, ANGPT2, GLRX, ABRACL, SYK, QNG1, SLC1A4, REXO2, NPEPL1, DUSP4, TNFSF10, SERP2, ITGA7, MAFB, FRMD8, PSMB8, SOD2, EVA1C, LRRFIP1, GSTK1, TCIM, SPRY4, EFEMP1, IL13RA1, SEMA6B, AP1S2, CSMD3, FAM111A, TRAM1, IER5, NPC2, C3, BLNK, CAV2, MX1, BTN3A3, SEZ6L, ARF4, HAT1, HAVCR2, TAGLN, POGLUT3, MAPT, DDX60L, PLAU, TP53I3, DSE, PCSK5, COL6A2, ADAM12, CAPG, IFITM3, IL1R1, KLHL4, PMP22, ALOX5AP, CCL2, KCNB1, MVP, TUB, TIMP1, FMOD, FZD2, VAMP8, ABCC8, SERPINB1, BBIP1, CHI3L1, MAP2, SLITRK5, HES1, TRIM14, PFN1, HDAC4, IDI1, MN1, CD44, MTMR11, ABAT, LAMB2, PAICS, GPR17, ADAM22, H2BC12, PTGR1, PLTP, PID1, KLF10, TFRC, SAT1, FXYD6, MGP, MYD88, TXLNA, MANEA, COL6A3, SMAD7, HILPDA, PDGFD, ARK2C, JAM3, IGFBP7, TMEM119, CTSS, LATS2, ANXA2, ADCY7, PABPC1L, C1orf54, PCOLCE, SNAI2, OLR1, SLC38A6, HLA-G, C1QA, NEDD1, ARL4C, RFTN1, NUP37, VAMP3, DOCK7, KISS1R, SVIL, AEBP1, CASP7, TGFB1I1, CEBPB, LAPTM5, MERTK, YBX3, LTF, TMEM185B, SIPA1L2, PDIA6, LMF1, SPPL2A, TXNDC17, PTPRC, TUBB6, TGFB1, CD63, HLA-B, IFI44, FZD1, CD164, MYO1B, ENO1, SLC66A3, FLRT1, BZW1, COL4A1, ATP9A, MDK, ELK3, ADORA3, SLC11A1, LCP2, F3, TNFAIP8, TEAD2, IQGAP1, CAVIN1, PTGFRN, PTGS1, HLA-DRA, GNAI3, LEF1, CLCC1, SLC26A2, HSPA6, COLEC12, GSN, SOCS3, WIPF1, LYPLA1, DEPP1, PPM1L, ZCCHC24, DGKI, OLFML3, ARRDC3, ELAVL1, SP100, UPP1, HAMP, CNTN1, GPR65, COXFA4L2, TIGAR, LGALS8, PHTF1, LAMC1, SLC25A43, TNFSF13B, TMEM64, STC1, SFRP2, SYNC, GIMAP6, FAS, DNALI1, C1RL, ABCD3, ANO6, IGFBP4, TMX1, GDAP1L1, MYADM, PLEKHG1, GSAP, ARPC5, HK2, TRIM22, SCN3A, NRXN2, ISG20, AIF1, GBP1, SCG3, ENPEP, MBD2, MSR1, KDELR1, CD151, LUZP2, LRP10, SMS, ASXL3, PLAT, MRPS12, COL8A1, KLF3, DDX39A, COL5A2, EPHB1, CEBPD, HMOX1, MCUB, CYBB, GNAL, LOXL1, TNFSF13, C5AR1, FKBP9, MOB1A, TWF1, SERPING1, MR1, SRPX2, LXN, YKT6, COL12A1, RMDN1, PSMB9, HLA-DPA1, EMILIN1, CNGA3, CFH, TPM4, SOCS6, PSRC1, CKLF, RUNX1T1, OSMR, REST, FCER1G, HLA-C, RHPN2, FYB1, SEPTIN10, UNC79, AHR, LRCH2, TRIM5, LIMK2, LOXL2, HSPA4, ECM2, TNFRSF12A, COL18A1, CFI, ANTXR2, GALNT2, DSCAML1, CTBS, ISG15, SLC25A24, HCLS1, BCAN, LOX, KLRC3, MGME1, ETNK1, FAF1, PECAM1, WDR1, KBTBD2, LAP3, NES, EPCIP, PRDX4, KCNK3, HLA-DPB1, C1QC, FRY, CRTAC1, FGL2, SLC25A48, ABCC3, RIT1, TNR, USH1C, MOXD1, WLS, PDGFC, CALD1, EYA2, RHOJ, HCK, DENND2A, LHFPL2, RRP15, FILIP1L, CASP1, DNAJB1, HERC5, CEBPG, SFRP4, IL10RA, TPGS2, CD14, BICD1, GNG11, FDFT1, BTN3A2, CALU, TNK2, ARSD, SLC25A37, LYN, ADAM9, POLR2L, CAV1, ZRANB1, CD58, FLNA, STEAP3, ATP10D, SLC44A3, PIPOX, EOGT, GLS, TAP1, MTSS1, CD74, FGFRL1, STARD10, FBLN5, OLFML2A, SLC8A3, PHLDA2, JUN, ITGA4, SSR3, CHI3L2, NFIL3, RAB27A, CDH5, SPP1, SDF4, TNFRSF1A, TMEM167A, P2RX7, CNN3, ICAM1, GLUD2, ADGRL4, MGAT4C, RGS10, PSENEN, CELSR3, RHOC, TNFAIP3, PTGER4, FAM222A, HLA-DQB1, ZC3H12B, KDELR2, ITGA5, UGCG, PLA2G5, ACTA2, BHLHE41, IGFBP3, FCHSD2, DDB2, PLPPR1, S100A6, HSPA5, FCGBP, PLEKHA4, TNFRSF10B, CPM, FEM1C, ACSS3, ETV6, GPR34, SPIDR, CHST2, COL5A1, BORCS5, THOC2, TCEA3, MYT1, LITAF, RGS1, SLC16A1, IFIH1, GPX8, MAFF, NKAIN4, GADD45A, SH3GLB1, C1R, PPP1R3B, PYGL, CA2, CTSC, NRAS, ERI1, EMILIN2, FAM114A1, PTPN14, GRIA2, SEC24D, GPNMB, FBXO17, NLRC5, ELL2, CASP8, GYS1, HEXB, EHD4, MGAT4B, BCL2A1, FPGT, VAV3, ANKRD22, VSIG4, LYZ, OLFML2B, CHSY1, BCR, TNFAIP6, ARHGAP18, HRH1, LGALS3, GEM, DPYD, DUSP6, MCAM, LUM, SMOC1, F11R, CSTA, METRNL, EFNB2, STAT1, CTTNBP2, RTCA, RBMS1, PLA2G4A, KANK2, SRGN, SERPINA1, TYMP, CCSER2, GRB10, KCNE3, FZD6, IER3, S100A8, RSAD2, RPAP3, FAM110B, SLC16A9, DPH3, FN1, RPS27L, COQ2, SLC35F5, CCDC50, LPP, GNG4, RPRM, ANXA5, NET1, S1PR3, STAB1, RBM17, CD9, VASN, SAP30, ALCAM, SPRY1, TMEM209, KDELR3, KIF21B, RAP2A, COL6A1, SAMD9, ELOVL6, COTL1, TCIRG1, FCGR3B, EFEMP2, SLC2A5, MSN, TFPI, DNAJC2, CHD3, CTSB, PLSCR1, CFLAR, KAT6B, ADGRA1, SNAP23, KIAA0040, ARMCX4, COL1A2, AMER2, PDZD4, PINLYP, C1S, TYROBP, BGN, ZDHHC22, DRAM1, HS3ST3B1, AMOTL2, AKAP6, CADM2, RNF150, SOAT1, VCL, PDZD8, LAMB1, SOCS2, F13A1, DDOST, PALLD, GNG5, FAM20C, CBR1, RELL1, PTBP1, SLC2A3, CX3CR1, LAMP2, KHNYN, MAPK10, WWTR1, SLC39A8, SSR1, NAMPT, NIBAN1, GTF2I, POSTN, XAF1, CD93, NOX4, LPAR6, SUSD5, ELN, NTNG2, RHOQ, COL1A1, SGMS2, GCLM, CCN1, DCBLD2, KCTD9, YAP1, CXCR4, ANXA4, ACTN1, GALNT13, PARP14, HLA-F, EMP1, CLEC5A, KCNIP2, FKBP10, PGM2, S100A4, BHLHE40, ACOT9, LAMA4, NFATC2, GNG12, TP53, ESM1, LGALS1, UACA, RICTOR, PLXDC2, DPYSL4, CANX, TIFA, TM4SF1, FSTL1, CLEC7A, KLF6, LPCAT2, ACAA2, PRPF31, SHROOM3, DCTD, APBB1IP, MCL1, LGR5, C1orf162, SLC1A6, NEDD9, TSTD1, CYBRD1, APOC1, ST6GAL2, SMIM3, SPRED2, TLR1, RASSF8, SERPINH1, NPL, CKAP4, ST8SIA4, PRKD2, LGALS3BP, LAMA2, S100A16, YTHDF3, PAPOLA, HSPG2, IMPACT, ARAP3, CNIH4, SWAP70, RAB29, HLA-E, OCIAD2, GNS, UQCRB, ARPP21, GUSB, DR1, TEP1, CSF1R, BAX, OSTC, PDPN, KIF13A, HS2ST1, APOBEC3G, ITGB2, GON7, FUCA2, ITPRID2, FCGR2A, CD37, ALDH5A1, PHLPP1, CCN2, RBPMS, CA12, IFI44L, BST2, TIMP2, RRM1, MREG, FBXO22, TM6SF1, GBP2, SLC40A1, CDH10, DUSP5, TGFBR1, RDH10, NTN4, AGTRAP, RNASET2, IKBIP, LRP1B, ACLY, GLMP, PDLIM1, TNPO1, NALF1, SERPINA3, RNF149, WIPI1, DPY19L1, CLIC4, OAS1, RPS15A, TAGLN2, ATOH8, FOSL2, OSBPL3, KCNIP3, P4HB, SLC30A7, CD2AP, MYL12A, GIMAP2, CHST6, RIPPLY2, TGFB2, PDIA4, CD163, LMNA, PGK1, TAFA5, SLC27A3, BCAT1, ACTL6A, DIRAS3, S100A11, CAST, ARHGDIB, TWSG1, C1orf53, CRYZ, CSDC2, NCKAP1L, PLS3, GBE1, RECQL, PLP2, TGIF1, IBSP, DDX25, TRAF5, SS18, CCR1, KCNJ10, NR2E1, MAP3K20, GABBR1, RRBP1, SPOCD1, GLIS3, GBP3, LACTB2, B3GNT5, HSPB1, HYCC1, MMP9, IL13RA2, ITGAM, MAOB, ITPRIPL2, CASP6, PCOLCE2, TPM2, SQOR, LRRTM4, TOM1L1, CRTAP, PDLIM4, KCNE4, PLIN3, ATCAY, TPST1, ABCG1, SLC16A4, CPVL, CMTM3, TMSB10, PARP12, TMED5, VIM, PPIC, TRIP6, CALR, GNL2, TM4SF18, RARRES2, MAPK8, ENHO, POU6F1, WEE1, PLAAT4
